Gene lists read by software from the paper's tables and supplementary files (Rummagene). Names were converted to human gene symbols, whatever the organism studied; row order is not kept.

Genes (646): PTBP1 PSMA2 HNRNPAB S100A7 GORASP2 ATP1A1 LAMC1 GDI1 NAP1L1 HSPE1 DLD HNRNPA0 ACYP2 RANBP2 NONO NME2 KRT10 COL6A1 MYL6B CTSB NAGLU PPIE GLRX MYH9 LMNB1 RPL7 FKBP10 HADH BLVRB B2M PA2G4 FH APEH DDAH1 CCT3 CPA4 DNAJB11 EIF6 MME LGALS1 DSG2 VAPA BTD FUCA1 LTA4H RPLP2 XRCC5 PCSK2 GAPDH HSPA4 SEMG2 UCHL1 TSN AK3 GSS CIRBP ABHD10 TXN2 COX17 RAD23A CAPN1 DUT HSP90AA1 UBE2V2 NUCB2 ENO3 AKR1B1 GNPDA1 UGP2 IQGAP1 CALU ANP32A LDHA TUBA1C ENOPH1 P4HA2 IGFBPL1 TPM4 RBM3 IFT25 DDC ALDH1A1 TGM3 RPL27A CTBS CALML5 PSMA7 TMSB4X MAP4 PSMA3 FN1 HINT1 TPT1 KRT19 MMP2 RPL13 VPS26A GLUD1 GNAI2 KRT6A YIPF3 CUTA LAMB1 NIF3L1 PTMA PSMA1 GLO1 DSG1 RPLP0 SPARC DDX1 PCSK1 CD99 HSPA2 PPP1CA LAP3 PKM PSMB2 POFUT1 LTF DSTN LRPPRC HDLBP ECH1 RCN1 PTPRN2 FKBP7 DBI PRKCSH RNPEP CASP14 EPDR1 MRC2 CHGA KRT9 ADH5 PGK2 MTPN LGALS3BP NIPSNAP3A MAN2B1 SRP14 CALR PDE6D COL1A1 ITFG1 GYG1 PPA1 GDI2 CKMT1A INPP1 HPRT1 WARS1 ANXA10 IGFBP7 CLIC1 PTPRN SERPINB1 KDELR3 COL3A1 SCARB2 UCHL3 TXNDC5 LAMP2 APPL1 HDGF PEPD MTHFD1 NPC2 CTSD AK2 AIFM1 PPIB PDIA3 APOA1 CLTC ANXA6 CD44 EIF3M DPP3 TGFBR3 GLOD4 NEO1 RPS3A KRT6B RBMX ASS1 MDH2 ITGB1 CASP3 HSP90AB1 ISYNA1 PGD RPS19 THOP1 EEF2 GSTM3 PLD3 PGM1 MARCKS CAP1 BKGD ADK VCL CACNA2D1 IGFBP5 ALCAM ADPRS HSPD1 P4HB ARHGDIA GCLC NAGA HSPA8 ACTN1 SPTBN1 BSG BPNT1 ITM2B LMAN2 RAD23B ALDOA GANAB TGFBI CDH2 ACYP1 GOT2 FLNC NUP93 HNRNPR CCT6A CTSA YWHAH ERO1B PRCP DPP7 ATP5F1B GNS PFKL TALDO1 RCN2 HINT2 SERBP1 TXNRD1 IDH2 HDHD2 KRT18 HNRNPF DDT FTL PLBD2 LGMN SUMF2 FKBP14 CLSTN3 PGLS SND1 TPI1 H3-7 PLOD1 FKBP9 LSM7 SEMG1 PDIA6 TBCB FAM3C TXNDC12 NENF CRYZ HADHA MANF MYDGF KTN1 CBR1 OLA1 CAPZA1 PAM CYP2R1 VIM CMPK1 ENO1 QDPR CZIB CNTN1 HNRNPM PCMT1 NME1 TSNAX AKR1C3 DNPEP SCGN SLC25A6 GNPDA2 TXNDC17 RTN4 ABRACL SERPINH1 RNH1 DCD PGM2 SEC23B QSOX1 CNPY2 PFN2 PRDX2 TAF15 DSP RRBP1 ENO2 SLC3A2 HPX PCSK9 CREG1 PEBP1 HARS1 S100A8 RPN2 QPCT SOD2 PRDX1 EPRS1 IMPA1 CTSL RANBP1 XRCC6 SPTAN1 PTK7 ROBO1 KRT2 HP PITHD1 CYB5R3 PRDX6 NIT2 CFI CCT4 NT5DC1 HMGB2 PPIF NUCB1 PSMD12 COL5A1 ITIH4 IAH1 AKR1A1 NUDT2 PPM1B MSN EIF4EBP1 SRP9 RPL9 NAMPT EEF1D OR5AC2 SYMPK PRKDC CAPNS1 PARK7 ERP29 ATP5F1A CRKL NPTX2 GARS1 BLMH PCBD1 ATIC MAPRE1 HEBP2 COL1A2 BCAT2 AKAP8L YWHAZ VGF CPE PRSS3 GAA STMN1 ILF3 CYB5B FLNA P4HA1 HSPH1 KRT17 PSAP EEF1G GUSB C3 STIP1 CPA1 IDI1 OTUB1 RSU1 TLN1 HNRNPU NIBAN2 ATP5F1C MAN1A1 EML2 RCN3 HEXB EZR PTPA SERPINI1 PRDX5 TXN MYL4 ANXA5 S100A4 CARHSP1 GLUL SSB CANX HRNR RPS21 EEF1B2 LDHB ARPC2 AGA ITGAV ALAD YARS1 TBCA PPIC CCT7 HSD17B10 TKT PNP VDAC2 TAGLN TAGLN2 CAND1 SERPINA1 HYOU1 PSPH FLG2 ARPC3 TF PSAT1 TFRC AZGP1 SNX12 APOL2 HNRNPH3 PCSK1N MAP1B MEST INF2 HSPA13 PLEC GNAS SCRN1 PLS3 TGM2 ASAH1 CLU SPTBN2 AMACR DDX6 PLOD3 NPEPPS ASNS HNRNPD ARSA KNG1 KRT1 S100A11 GGCT KRT14 UBA1 H1-4 G3BP1 PFDN5 APEX1 EIF3B CLSTN1 MFAP4 MDH1 MANBA ENSA GPI A2M PIP TMED10 HACD3 HSP90B1 SSBP1 SCG3 S100A6 KRT5 USP14 CFB STAU1 APMAP OXCT1 ERO1A YWHAQ ARCN1 PHPT1 IDH1 ABAT SERPINB9 SFPQ RIDA PCNA GSTO1 HNRNPC P3H1 HNRNPL ANXA2 CSTA PDIA4 TCP1 CCT8 MCFD2 FAHD1 RPL3 AHCY DPYSL2 PSMD6 HEXA ENPP2 PHGDH TP53I3 GSN PSMB6 NT5E CRK SARS1 HAGH GFUS FKBP1A CDV3 TTR CKAP4 MYO1C YWHAB COPB2 PDE12 ME2 LMAN1 KCTD12 DDB1 PSMD8 IARS1 ALDH9A1 COCH DNAJC8 C4A CNDP2 FKBP4 SLC25A3 TOR1AIP2 CSTB PSMB7 CAVIN1 PLOD2 SOD1 GOT1 HSPA5 BPHL TSLIG1 PSMB4 CAPZA2 TPM1 ARID1A UBE2V1 CCT5 KRT16 LMNA GALM ECI1 RPN1 PGK1 NAXE DSC1 TPD52 PAFAH1B3 FLNB AHNAK C1QBP DYNC1H1 SRSF6 RBBP9 PCYOX1 TOLLIP GGH SERPINB6 PSMB5 EIF4G1 CS CALD1 FLG MYH10 ATP2A2 PPIA PRDX3 NASP XPO1 CORO1C SAE1 INS LAMP1 ALG2 ACTN4 PABPC1 ATP5PF CFL1 PTGR1 PFN1 MIF GC GSR KRT8 NUCLEOLIN APOA2 FDPS CYCS BANF1 CAT FUCA2 ACLY RPS3 HMGCS1 MACROH2A1 HSPB1 HSPA9 FEN1 ALYREF RPL18 S100A9 PSMA4 WDR1 NAGK PSMB1 DDOST ANXA1 PRDX4 CCT2 PDXK SDHA ACTR3 CHGB SCG2 KARS1 ABHD14B ERP44
Column: mmc5.xlsx-norm_log2_d0-PG_Genes
Caption: PXD027920_DIA_secretome_timecourse

Genes (2114): LZIC PDAP1 GOLGA4 DYNC1H1 MAN2B1 NAP1L4 ARCN1 SYNJ2BP GGA1 PLS3 CRMP1 SLC35A4 CANX ARL3 ATP6V1C1 FKBP1A EIF1 PTPRF PGM2 DGCR2 USO1 ME1 SCPEP1 VIM MAPK13 TCEA1 DYNC1LI2 MATR3 MAN1A2 RPL26L1 PDIA4 MVP CWC27 CSTF2 CCT2 YARS1 MANEAL DSG2 ANP32A TPRKB NPDC1 IDI1 PTS ISYNA1 GYG1 HNRNPR CRYZ PNPO ANXA7 ZNF622 GAP43 CUTA NUP58 RSF1 PTPRS TAGLN RWDD1 GM2A ANXA4 RAB3GAP1 TIMM50 PSME2 CMAS TSNAX KRT10 ENOPH1 NAXE PPM1F HSD17B4 PSMB8 EEF1E1 NPTXR PSMA1 NUDT5 FN1 UBXN7 SEPTIN11 MVK UBE2T TKT EPB41 GLOD4 METTL26 CYB5A BKGD RPS21 PON3 NONO NID2 NUMA1 EIF4EBP1 POFUT1 ATP6V0C GAPDH B3GALNT1 MYH14 PATJ EIF4B COL11A1 USP39 SERPINB1 RPN2 PTGR1 SERPINI1 APPL1 CETN2 PPP1R12A LAMC1 CACNA2D2 TOR1AIP1 PACSIN2 BLVRA PYGB PLS1 ACAA2 SWAP70 GMFB PHPT1 HEBP1 CSTF1 USP11 RPIA KIF4A NDUFA8 YWHAB GPI ATP6V0D1 GSTM2 PGLS GLB1 MIA2 MEST RBKS MMP2 TOMM20 TPD52L2 SPTBN1 POFUT4 KRT9 YIPF3 PSMD10 SMS PTBP1 ALDOC HSPD1 BCAP31 SAP30BP KARS1 EEF1G RRM2 LXN GINS2 GSTM3 PSPH ISY1 PRSS23 MTREX TJP1 XRN2 HSPA9 YWHAQ APEH GOT2 A1CF SUPT16H XRCC6 GRB2 CDK5RAP3 TOP1 TTR FCGRT DIDO1 NSD2 STAU1 CHCHD3 NT5DC3 HPCAL1 ADPRS DSC2 GARS1 MCM5 DEK LPIN1 BPNT2 RANGRF TPI1 ATP6V0A1 DPP7 DPCD NUCB2 CMPK1 PPP1CA UBE2V2 ASB9 NPEPL1 VASP ITCH CPE COPG2 MTPN SERPINE2 TTC38 PTPRN DDX42 VAMP7 DCXR GINS4 POMC MSH2 GSK3A PLCG1 CDK4 CTNNA1 RUVBL2 MCMBP BAG2 NDST1 PCNP LMNB1 JPT1 UBE2V1 OR5AC2 MON2 COX7A2 SCAF4 RRP9 ALDH16A1 ATP1B1 TCEAL3 NHEJ1 CALD1 ATAD3A LYPLA1 YLPM1 RTN4 TPK1 OGDH GCSH SDF4 CUX1 CYP2R1 EFNB3 BCAP29 PABPC4 LMO7 DCPS ISOC1 DDT SMOC1 NCOA5 COPB2 SQOR PDZK1 IPO5 TSN HLA-B OGFOD1 GDI1 EIF6 SF3B2 DKC1 TXNDC15 ATP6AP1 RANBP3 GCC2 ADPGK LPP FLNC TALDO1 AAMP HMGB2 CHD4 PRPSAP2 SLC25A3 FARSB CPQ RARRES1 CCS AKR1A1 LDHB ATP5ME HMGB3 UTRN PIN1 DCP1A EZR EGFL7 LARS1 FLNA PURB FAM3A SERPINA1 PDE12 IAH1 APLP2 TGFBR3 HAGH PDCL3 UBQLN2 GIPC2 SARNP CHM NHLRC2 PFKM DBR1 GOSR2 DPYSL2 CCT8 MANF EIF3M PPM1G CDC26 SNAP29 PHAX NMT1 COL3A1 CHMP4A USH1C ARPIN XXYLT1 FKBP7 SMARCA2 UBA2 DBI FASN CFDP1 TSG101 QDPR STK24 MPHOSPH8 TAF15 DCTD GTF2A2 CAPG LAP3 IMPDH2 PA2G4 PRDX2 CTNNBL1 DXO CDKN2C DDAH1 SIRT2 ROCK2 ZPR1 PLBD2 COL5A1 SCRIB ACAT2 TFAM SPEN MAP4 VPS45 AP2A2 PGK1 NRP1 FGFR4 TMSB4X SART1 RANBP6 TXNDC12 PTPN1 C3 WDHD1 AKAP8L VAPA SSB TP53I3 PHF3 EIF3B KDM3B ABAT AKR1C3 GALNS QNG1 PDCD6 SNX5 WFS1 B3GAT3 TWF1 DCTN1 GALT NUDT16L1 CS GNPDA2 TOR1B ABHD14A CTSD BLOC1S6 FLRT3 GPD1 NSL1 EIF3A RIF1 BAG5 SDK1 LMAN1 NASP WARS1 IGF2R PRDX5 CARS1 SIRT6 NOL4 CPD SEC24D NAA10 MFGE8 FN3K AK3 ABHD12 ARFGAP3 NUDT19 SARS1 NSRP1 CRTAP TSLIG3A ATP6V1F EIF2S2 MEAK7 AK1 MAP7D1 GLO1 LIPG EML4 GON7 FNBP1L PTPRZ1 PLRG1 SCG5 NEMF MCM7 WASF2 EIF2S3 HSP90AA1 GLUD1 LOXL2 PREPL IGFBP7 B4GALT1 SH3GLB2 RPL3 DCTPP1 SRSF9 CPA4 PVR ELOA CPNE1 PPID ASRGL1 SPRYD4 DDX23 DLD PSMD3 MAPK1IP1L PDLIM1 SPAG9 TLN1 NQO2 HMGCS1 GANAB PDS5B KRT1 UBXN4 VWA5A MAN1C1 HNRNPAB SRP14 CARHSP1 ACAA1 NME1 DAP BTD MCFD2 PDIA3 RNH1 TMED10 SNX27 PNN QSOX1 ENSA BPNT1 GOLM2 GPKOW OCIAD1 EMD EEA1 TIPRL TOM1L1 BCLAF1 BAG1 GAA QARS1 NUDT21 HNRNPM KHK PRMT6 CHORDC1 CHMP2A IGFBPL1 MAP2 NAPA DHX9 ITFG1 AGRN UFD1 SEC23IP NUDT12 RPL21 CXCL12 ARHGEF7 PDRG1 SGCD HSPA4L CAVIN1 NDUFAF2 CNTN1 SPTAN1 ZNF326 FKBP9 ADAM9 CTSH DCUN1D1 ACP6 S100A8 LZTFL1 RCC2 PKM MACF1 ALCAM MAP1A ACAP1 EIF3J RBMXL1 RBBP9 PNP VRK1 PLIN3 ADI1 HDGFL3 BPHL SEC31A PDLIM5 BOLA2 ATP6V1B2 IARS2 CD81 QPCT LAMP2 FDX2 GMPR2 EML2 DDOST TBL1XR1 BTBD17 ATG16L1 LMNA MXRA7 EIF3C RPLP1 DUSP3 CLINT1 DCAKD TXNDC5 METAP2 HMBS AARS1 GART ATIC POLR2E CDH4 PFDN2 EEF2 NIT2 UBFD1 STRAP GLS USP15 SRP72 AMACR PRPF4 TMX1 XIAP LRBA WDR13 PSMB5 CDKN2A KIF21A LASP1 CCT7 RAE1 COL6A1 PSMA2 ADAM10 GCHFR PSMA3 RCC1 NAGLU S100A4 CYCS GCH1 HPRT1 FBLN2 NSDHL DNAJC9 GRHPR UCHL3 HSPA2 ATP6AP2 MYEF2 FAM3C THOP1 NUP214 ZCCHC8 UGDH LAMTOR5 KGD4 NIF3L1 KPNA3 TNFRSF12A RTF2 TBC1D10B ADSS2 NSUN2 HBA1 TOP2A SLC25A24 CYB5R3 CPPED1 SMARCC2 SYAP1 IRF2BP2 DDR1 XRCC1 NFXL1 IPO9 GSTT1 UQCC3 GNAO1 PCBD1 CLCC1 COL1A2 THRAP3 EPS15L1 UBLCP1 KLC2 PTMA KRT18 MGAT1 CD14 HNRNPF THUMPD1 PEPD PIN4 RAB11FIP1 COPE ANXA10 MGAT3 NAGK RMDN1 PHF14 ITGA3 TRIM25 ATP6V1H ENPP2 DDB1 RANGAP1 ATP5F1A CKAP4 ADISSP FTO ARPC3 DAG1 NUP50 NPC2 HCFC1 PDS5A ATP5F1D ASNS PPA1 CASP3 PPP1R7 BIN1 HSD17B8 OS9 EIF3H PCSK2 DCD CARD8 TFG DERA MAP1S SMARCAD1 PHACTR2 LRPPRC ITIH4 PROCR BROX EMC1 ATOX1 PPP5C NOP2 PRPF19 EIF2B3 CISD1 CALB2 PPP1R2 RAD1 PRTFDC1 ASAH1 WDR77 UBR4 VDAC2 GGPS1 KIF5B RABL6 TASOR PPIA YY1 POLDIP2 VN1R5 DCBLD1 IAPP ALAD ARFIP1 NAXD CDH1 MMAB SCRN2 HSD17B10 SF3A2 HPSE AAGAB PDZD11 SLC38A10 PGD RTRAF POGLUT3 CPOX AP2A1 COPS9 MYL6B AGA EXOSC9 ADH5 UBA6 ECE1 ACIN1 RPL9 SEC13 NUDCD1 ASPSCR1 ST3GAL6 ERP44 WDR48 ENO1 OPTN AK2 EIF5 NDUFV2 XPO1 S100A11 PLA2G15 CAPRIN1 NT5DC2 AKR1C4 NANS ESD TOM1 GCA CFB STIP1 IST1 FKBP4 MOV10 MAP7 NMNAT1 ATP2A2 SRRM2 ARPC1B EPHX2 XTBD1 SEC24C DDRGK1 MCRIP1 ALDH2 TUBA1C NUDC HDGFL2 SEMA5A PCYOX1 GPRIN1 ROBO2 CDH17 PRNP KYAT1 CSNK2A2 HARS1 MACROH2A2 CTBS DHX16 PLOD1 NEK9 SCLY SDHA HSPA5 ACOT7 PUF60 RPAP3 RSU1 EXOSC5 HGD ARFGEF2 P3H1 SGTA SPINDOC NELFE NUP62 TPR CAPZA1 KRT14 XPNPEP1 NNMT UHRF1 PABIR1 DNAJC8 PHGDH PIP KHSRP STAM NOSIP EIF5B GPALPP1 ACO2 G6PD AIP PMM2 MAN2B2 ERLEC1 TRMT6 MIX23 TXN FHIT NAP1L5 CUL4B PRXL2A NUP54 DDB2 TFRC LGALS3BP POLR2C G3BP2 GCLM LTBP1 ANXA6 LMNB2 SPAG7 RTCA FKBP10 REG4 MAGOHB RBP4 CHMP1B S100A7 GOT1 CAPZA2 CKB GPX4 B3GNT5 GEMIN6 SUMF2 S100A9 TXNRD1 EEF1B2 CUL3 C2orf69 PARP1 IMMT VCL MYO6 WDR89 MRC2 MGST3 PRKDC RPL27A RBBP6 AHSA1 CLIP2 FABP5 GFPT2 DSTN SQSTM1 ZC3H18 TRIP10 PTPN23 ADAR ADK COX17 POMGNT1 HEPACAM2 VPS26A ACTBL2 HADH TMOD2 CIAO1 MAN1B1 ANKS4B CSTA RABEP1 ST8SIA4 RPL7 CYP20A1 ARG2 ALDH9A1 MORF4L2 CFI CALR COCH G3BP1 HPX HDDC3 VASN MCM6 HSPE1 OXSM MAPRE1 SPCS1 CASP14 TGFB1 EXOSC2 PAK2 ULBP2 UNG FLYWCH2 GOLGB1 PSMD6 ATP5F1B ATP6V0D2 HAT1 NAGA ZC3HAV1 QSOX2 HSPA13 GUSB FXR2 ASDURF BAIAP2L1 BLMH TENM3 TNFRSF21 HMOX2 CUL2 PSMB1 VWA1 SUB1 CPB2 COPS8 SGCE LNPEP UROD RABEP2 ERMN NHLRC3 NARS1 NADSYN1 DBNL ERO1B SORD GSR CAMSAP3 SPINT1 SHROOM2 ZFR DNPH1 ENAH TRIR ASAP1 GNPTG GSTM1 PHLDB2 DSN1 HDHD3 CEACAM1 CLSTN2 VPS35 GAREM1 TRMT112 ST13 GFUS ACTN4 ACP7 DNAJC17 PRPS2 SCG2 HSP90AB1 B3GNT2 IQGAP2 RPRD2 PANK4 CWF19L1 PRSS3 LAMTOR1 SH3KBP1 PDE5A PCMT1 HNRNPH3 CDHR5 HNRNPU ARSB PCYT2 IMPA1 NCR3LG1 FKBP3 MCCC2 PLOD3 EPS15 SPPL2A PROS1 PAFAH1B3 PSMD5 APOL2 FBP1 NFU1 DNPEP NUFIP2 NUP107 SERPINB6 ROCK1 JSRP1 MRPL12 TBCE AKR1C2 HEBP2 MTAP EXT2 SNAP23 SOD1 SERPINB9 AAR2 PSAT1 H1-10 EMILIN3 SF3B3 PSMD1 ENO3 LRRFIP2 GOLGA3 RPS3 CTSB VPS28 PPP6R3 CLNS1A IQGAP1 CSE1L HYOU1 GBA1 ACY1 HNRNPL EMC10 TXNRD2 CSTB RNASEH2C BIRC6 ME2 RBM26 CCDC86 SSBP1 UFC1 HEXB CFL1 PALS1 HINT1 LGMN DYNC1I2 DIABLO SHMT1 UFL1 RPLP0 NPLOC4 EEF1D IGF2 RPN1 BAG4 CRIP2 PPA2 RIPK1 YWHAZ HINT2 INPP1 AHCY ALDH1A1 TDP2 VAC14 ARSA MPST PSMB4 SBDS LRRC20 MACROH2A1 DLGAP4 PRKAB1 TXNDC17 GSTO1 HS1BP3 ZC3H4 ROR2 SLC12A5 CACNA2D1 UNC13B CCT6A ATG7 AZGP1 TOLLIP SMPD1 KRT19 FUBP1 RNASET2 RPA2 PYM1 MPI DFFA DTD2 GLUL SIL1 THOC2 POR LAMB1 NCAM1 PAPOLA PGRMC1 ASL GINS3 PSMD13 MME VKORC1 ERC1 ECPAS H1-4 PPIF PAWR EDIL3 SEMA3A CX3CL1 LMAN2 VPS36 LHPP PRKCSH RBP1 EPRS1 NFASC GNAI2 TBCB MOGS SOD2 SEZ6L CDH2 EIF4EBP2 MYO1C TPM4 COX5B TBCC MRI1 SH3GL1 NUP93 ATP6V1G1 LIG1 FLVCR1 WDR1 OSBP NT5DC1 ATXN2 AGL AP3D1 ERAP1 CTSA ACTR1B MGAT4A DDX39A PTK7 WBP4 PXDN PGP CAT RALY CDH12 PTPRU ERP29 RNMT TOR1AIP2 AASDHPPT CNDP2 COIL ABHD14B SERPINF2 ADNP GPN1 LSM4 PFN1 ENPP4 ACYP2 RPA1 VTN RRBP1 LAMA5 SEPTIN2 TXNDC16 PLXDC2 HDLBP DCTN3 PRUNE2 UBA1 SDF2L1 PSMB2 SLC3A2 ANG PRRC2C CALU LAMP1 CCAR2 COPS4 LIMA1 PPT1 PAICS EIF2AK2 POLA2 PPP1R10 COPA UGGT2 PSMA7 MIA3 USP5 HEXA EIF2B1 RFC1 ECHDC3 PRCP GALNT2 TMOD3 HSBP1 OTUD6B MDH1 TXN2 CYB5B PDCD5 TRIM28 PCNA EIF3L GATD1 MTDH ABHD11 CAPN1 FGD4 GOSR1 TJP2 VTA1 CEP170 OAT MGAT5 CLN5 FNTA TST KNG1 NRCAM GFER RPP30 UCHL1 TERF2IP DLST CNP PLCB4 PPP4R1 AIMP2 PSMF1 SERPINH1 CFL2 NIT1 SYP PEF1 CGN ACTR3 RPS3A PCSK1N STAMBP TMEM132A MMUT SCAF8 MCM3 RAB3B ACO1 SH3BGRL2 CNOT3 C15orf40 GLTPD2 RAVER1 CD99L2 CKAP5 ACE SEMA6A HK1 CORO1C ADSL PITHD1 GSTZ1 TRAP1 EIF2B2 CLTC TBCA SUCLG1 SAP18 SORT1 SRSF6 FXN CDV3 PAAF1 PCDH1 DCPH1 PDIA6 EPDR1 MOSPD2 CNPY2 ITM2B F10 LONP1 CIAPIN1 SERPINE1 ECHS1 FN3KRP MAVS PRRC2A RO60 TSR2 SAFB RPL18 LNPK MYDGF DNASE2 PET117 HSPA4 HIBADH DDX1 PUDP DPYSL5 PTRHD1 EPB41L3 NAMPT CMC1 MAD2L1 NAA25 TAGLN2 CLSTN1 GRWD1 GMPS RABGGTA TXNL1 CD99 PPIB GPS1 SPTBN2 NPTX2 SUOX SCRN3 HSPH1 BLOC1S5 PGM1 ELOVL1 STON2 SYMPK PSMB6 FERMT2 IRF2BP1 SNX2 STXBP3 ALDH7A1 NLN ACP1 EXTL2 CMBL RNF13 ACLY HIF1AN PPP1R14B CTTN CREG1 STX7 LRRFIP1 RPL13 PAK1 TTC1 COMMD9 CCAR1 PTPA SNRPA TCEAL5 PARK7 UBL4A EPCAM EIF3G GNPDA1 LRP1 PEBP1 PRDX6 PFDN4 HNRNPUL1 ARFGAP2 OXCT1 TRAPPC3 MKI67 NECAP2 EIF4G3 SCCPDH SRI B4GAT1 CRKL ZYX STX12 SART3 YIPF5 COL22A1 DBN1 ECI1 SMARCE1 STC2 CD44 PSMA4 GAN PTPRN2 ANP32B NME2 SLC25A13 SRP9 LEMD2 HP HSPA8 TSLIG2 KCTD12 PFAS MELTF MIS12 NOP58 CD63 KHDRBS1 DTD1 SLTM RAB5C RAD23B COA6 SUGT1 SEC16A LGALS3 LACTB2 P4HB ACTR10 HNRNPUL2 ASPH NIBAN2 GDAP1L1 FOXRED2 ARID1A TBC1D4 PSMD2 HNRNPC RBM12 NECTIN1 HDHD2 AKR7A2 EPM2AIP1 ARPC5L MYH9 TGM2 SEZ6 CRELD1 SAE1 C1GALT1C1 PFKL HSPB1 KTN1 PDIA5 CACYBP OSBPL8 TRIM24 SON CNPY3 FAM3B RANBP2 MYOF CAPNS1 AFDN PPCS APMAP CPSF1 MAP1B MPHOSPH10 IGBP1 PLCG2 SORBS2 HSP90B1 RAD23A GCNT1 SGSH FRAS1 S100A6 HMGN1 NUDT9 C2orf76 MANSC1 GUK1 GALK2 ATP1B3 PRPF3 RPL14 TF LANCL1 HMGCL TMPO HTRA2 APLP1 PAM TPP1 BANF1 NEO1 KYAT3 GDI2 CLYBL PLEC SLK CDH16 FAM120A FAH RTN4R GC MDC1 YWHAH CASK BLVRB SSR4 ERO1A EXOSC10 MYCBP YKT6 ARPC5 LDAH SFPQ SERPING1 TUFM ATP6V1A BID SPART USP14 APOC3 NUCLEOLIN UBQLN1 CDKN2AIP DNAJB11 FAF1 STARD10 CTBP1 PLXNB2 PDHB UBQLN4 PARP2 CMC2 SERBP1 SEC24A ZNF638 PAXX NECTIN3 ARPC2 PODXL2 CLU AKT1S1 PAIP1 AMPD2 SELENOP AP1B1 ZNF768 PPP4R2 PRKAR2A BOD1L1 TES RCN1 MIEN1 LARP1 PTK2 WAPL AP1M2 PBDC1 PIR ARPC1A CCT3 FUBP3 DNAAF10 MATN2 FTH1 NT5C SYNE1 CDC5L TMED8 H3-7 FUCA2 PDXK DLG1 SRRT GGH NISCH CASTOR2 TSLIG3B TNPO3 CBR1 DNAJB9 GFPT1 SMAP2 CLIC1 MOCS2 NCSTN UPF3B DYNC1LI1 TPP2 TPD52 RPL29 SCG3 ST6GALNAC5 CST3 CHGA SEPTIN6 SEC23A CTPS2 FDPS ESYT1 CHID1 MAN1A1 LSM7 SCARB2 SEPHS1 MFAP4 GTF2I SVIP CELSR2 COX5A FLII CTSL FH APIP CRYZL1 MSN TRNT1 SPON1 LSR ANXA2 HDGF SMPDL3B RCN2 DUT SRRM1 PSMD8 TCOF1 HIBCH VAPB CANT1 IARS1 PFDN5 CHST14 CNTN4 RACGAP1 TOMM70 LSAMP WBP2 CAST NUCB1 NT5E LAMB2 MYH10 XRCC5 PDXDC1 UBA3 ARRDC1 CC2D1A NUDT14 IDH1 UGGT1 ISOC2 LRP11 RP2 HMGN5 CCDC124 BRCC3 GIGYF2 NSFL1C ITPA AKR1B1 TKFC CADPS MGME1 PGM5 GALM PREP APOA1 COMMD10 CGGBP1 ALDOA SNCA COTL1 PRDX4 PSME1 BORCS6 IDS GGCT PRDX1 HTATSF1 F11R SRSF11 ELAVL1 COPB1 RAB11FIP5 PPIE HNRNPD PPL C1QBP SAR1A CZIB IFT25 DNAJC10 BCAT2 MARCKS GBE1 NUDT2 PSMG3 MDH2 WDR12 NAA15 RPE CTPS1 RMDN3 SEPTIN8 NDUFV3 SYPL1 LRRC59 C5orf22 LSM1 FARSA DENR CLSTN3 RARS1 ATP5IF1 HIRIP3 AIFM1 VWA5B2 PCM1 ST6GAL1 PSMB7 C1orf116 ADAMTS5 GSKIP STRN3 LSS SHMT2 ITGA1 VGF MINPP1 DARS1 EIF2A TSPAN9 DDC SHPK LRRC47 ACYP1 FLNB NXF1 ARHGAP1 DYNLRB1 ACOT13 TMED7 ORC2 POLA1 UPF1 SERPINA6 FLG CAMLG MVD FBP2 CD46 ATP6V1E1 SCP2 DDX21 TCN2 TRIP4 CKMT1A MET AIMP1 B2M PLCXD3 PITPNA CRK IRGQ VCAN SCRN1 ADAMTS2 CLIP1 ATP5PF GLRX PFKFB2 LDLR UQCC6 P4HA1 EPHX1 PYCR1 RNASEH2B NME3 HGS HIP1R NDRG3 KRT8 THOC5 MBNL1 NSF PPM1E FARP1 ENO2 GALNT16 CRYGD SCAMP3 RNF214 TAB1 SEMA4B NEU1 UBE2S ARHGEF16 SPR TPPP3 RCN3 FTL NELL2 GNS TINAGL1 HNRNPA0 ATP1A1 RIMBP2 DDX6 MYG1 NUDT15 CDC37 CD2AP SLC25A6 AMIGO2 GPC1 LOXL3 MIF DTYMK DPP3 GCLC PDCD6IP RPL6 MAN2A1 PCSK1 TARS1 MMRN1 ACOT1 VPS4B SCAF11 CBX5 IDH2 PPM1B KPNA2 INS PCDH20 PGK2 DCTN4 SND1 COPG1 SEC23B MEPCE GRIPAP1 MCM4 FAM169A COL1A1 CHKB PPIC ECHDC1 CBR4 ENPP1 MECP2 DPP4 NAE1 KAT7 GLRX3 AHNAK ZC3HAV1L NENF NIPSNAP3A ABCF1 GTF3C3 OTUB1 PITPNB VAT1 CIRBP PLD3 ATP2B4 PGRMC2 ACP2 FAHD1 EIF4G1 DNMT1 NUDT1 SAFB2 RPS19 IGSF8 HEXIM1 GLTP ACTN1 SOWAHC RBMX LTA4H KRT2 ATP6V1D TGOLN2 PSAP PPP1R8 SNX24 STMN1 CHMP4B TXLNA IGFBP2 NID1 PRRC1 ITGB1 ARL2BP RANBP1 CAND1 ABHD10 CNN2 GNA11 PFN2 PABPC1 SERPINA10 CHCHD4 CTH CPA1 PCBD2 RBM3 GRN MAT2B SF3A1 CRYM NRDC MARS1 MANBA LAGE3 CDC42EP4 GNAS UGP2 MESD POLR2M SMPDL3A OGFR CHGB GSS TSLIG1 GORASP2 BAX ABRACL MTHFD1 RAP1GAP2 MTHFD2 ROBO1 OR5H15 PDXP BAG3 APPL2 M6PR NUCKS1 PSMD4 APP GRPEL1 H1-5 PLEKHA6 SYTL1 C4A RPA3 PCSK9 SDF2 RIDA NUDT16 PPCDC MPP1 HS6ST3 LARP7 EFHD2 RTN1 HAAO TRIP11 PLPBP SCGN IGFBP3 MRE11 RPLP2 PITRM1 DCTN2 APOA2 NELFA APEX1 LAMTOR3 TIGAR PRDX3 SNX9 LTF TP53BP1 EIF1AD LRPAP1 NPEPPS TATDN1 SEPTIN9 C5orf24 JPT2 ACBD3 ECH1 FEN1 ALYREF CORO1B CA8 ATXN2L COX4I1 AP1G1 VARS1 GSN TPMT LDHA TTLL12 SIAE GCFC2 TCP1 HACD3 PDE6D MAPK12 TPT1 HP1BP3 PLP2 PTGR2 DCK TPM1 PSMD12 KRT5 ADAM17 PRKACA MAP7D2 C5 PALM2AKAP2 AEBP1 P4HA2 BSG MAPK1 PDCD10 AKAP13 VIL1 LGALS1 ITSN1 TMF1 MCM2 GSTA4 EXOSC7 RNPEP RBM12B SMARCC1 MTX2 DNAJC1 IGFBP5 TMEM132D WDFY1 NAP1L1 GAK AP3B1 PAPSS2 SCIN KRT6B ARHGDIA BCL2L13 PSMD9 SUCLA2 OLA1 SHTN1 AGFG1 CCT5 ILF3 ANXA5 PPAT GOLM1 CCDC25 HYI MDP1 CAPN2 PTGES2 TWF2 NHERF1 PAFAH1B1 SDCBP LIPA B4GALT4 COL6A2 SNX12 RAB1B PGM3 FUCA1 HBS1L NPTN MGAT2 PLOD2 DSP C2 TNR DCHS1 CAP1 IWS1 SFXN1 CCT4 MAPK3 SUPT5H
Column: mmc5.xlsx-proteins_siCtrl_d3-PG_Genes
Caption: PXD027920_DIA_secretome_timecourse

Paper: PMC9062487 (part 3 of 4)
